Paper: PMC5877712
Source: Rummagene, which extracts columns of genes from supplementary tables. Genes are given as human symbols even where the study used another organism, and not in the table's order.

Column: ijms-19-00851.nxml--Gene_Name
Caption: targets (Table 1) [24,25,26]. Notably, several genes interacting with miR-21 were upregulated in HCC (**Table 2**)  Expression of the miR-21 interactome and overall survival in 300 HCC patientsCox CoefficientDDX1MARCKSL1CAMSAP2PAG1ARRDC3DSTYKTBC1D4SPG20SMARCE1ARL1CREB3L2PLEKHA1DDAH1EGLN1TPRG1LTHBS1GBP1PDZD8GGCXANKRD46RMND5ATGFBR2TIMP3SLC46A3
Genes (24): ANKRD46, ARL1, ARRDC3, CAMSAP2, CREB3L2, DDAH1, DDX1, DSTYK, EGLN1, GBP1, GGCX, MARCKSL1, PAG1, PDZD8, PLEKHA1, RMND5A, SLC46A3, SMARCE1, SPART, TBC1D4, TGFBR2, THBS1, TIMP3, TPRG1L
